Gene lists read by software from the paper's tables and supplementary files (Rummagene). Names were converted to human gene symbols, whatever the organism studied; row order is not kept.

Genes (5): IL4, IL1B, IL2, IL10, IL6
Column: MI2010-903295.nxml--Proinflammatory

Paper: PMC2838227
